Gene lists read by software from the paper's tables and supplementary files (Rummagene). Names were converted to human gene symbols, whatever the organism studied; row order is not kept.

Genes (1274): A1CF ABCA1 ABCA13 ABCA4 ABCB8 ABCD2 ABL2 ABLIM2 ABO ABTB2 ACOX3 ACOXL ACP3 ACSL1 ACSS3 ACTA1 ACYP2 ADAM12 ADAM22 ADAM32 ADAMTS12 ADAMTS9 ADARB2 ADCY3 ADCY8 ADCYAP1R1 ADGRA2 ADGRB3 ADGRL2 ADGRL3 ADGRL4 ADRA1A ADRA1B ADRB2 ADTRP AEBP2 AFF3 AGBL3 AGBL4 AGK AHCYL1 AHNAK AIG1 ALK ALOX5AP AMPH AMY1A AMY2A AMY2B AMZ1 ANAPC16 ANGPT1 ANK2 ANK3 ANKMY1 ANKRD33B ANKRD44 ANKRD6 ANKRD7 ANKS1A ANKS1B ANO4 ANTXR1 ANTXR2 ANXA11 APBB2 APLP2 ARB2A ARFGEF3 ARHGAP10 ARHGAP15 ARHGAP22 ARHGAP24 ARHGAP26 ARHGAP29 ARHGAP31 ARHGEF28 ARHGEF3 ARHGEF39 ARID1B ARID2 ARID5B ARL15 ARL6IP6 ARMC1 ARMC9 ARRB1 ARSI ARSJ ASAP2 ASS1 ASTN2 ATP2B2 ATP2B4 ATP6V0D2 ATP8A1 ATP8A2 ATRNL1 ATXN1 AUH B3GAT2 B4GALNT3 BAALC BABAM2 BACH2 BAIAP2L1 BAMBI BANK1 BBS9 BCAR3 BCAT1 BEST3 BHLHE40 BICD1 BMP10 BMPER BNC2 BNIP1 C10orf90 C12orf42 C12orf60 C12orf75 C1QC C1QL2 C1R C1orf198 C1orf21 C1orf87 C2CD3 C4orf50 C6 C8A C8orf76 CABCOCO1 CACNA1B CACNA1C CACNA1E CACNA2D1 CACNA2D2 CACNA2D3 CADM2 CADPS CALCR CALCRL CALD1 CALN1 CAMK4 CAMKMT CAMTA1 CAP2 CAPN8 CAPN9 CAPZB CARD11 CARD16 CARMIL1 CASP9 CASZ1 CATSPERT CBLL1 CBX5 CCDC149 CCDC170 CCDC171 CCDC172 CCDC183 CCDC3 CCDC30 CCDC39 CCDC59 CCDC69 CCDC7 CCDC73 CCDC80 CCDC85A CCKAR CCL27 CCN4 CCND1 CCNY CCSER1 CD109 CD3E CD82 CDC14B CDC42BPA CDCA5 CDH12 CDH18 CDH23 CDH9 CDK14 CDK2AP1 CDK5RAP2 CDK6 CDKAL1 CDON CDV3 CDYL CELF2 CEMIP2 CEND1 CEP170 CEP41 CEP85L CFAP299 CFAP54 CFAP69 CFH CHAT CHCHD2 CHCHD6 CHD7 CHL1 CHMP3 CHN1 CHN2 CHRM3 CHRNA2 CHST11 CIDEC CLDN10 CLMP CLTB CLVS1 CMKLR2 CMSS1 CNTFR CNTN4 CNTNAP2 CNTNAP3B COA1 COBL COL12A1 COL1A2 COL22A1 COL23A1 COL24A1 COL25A1 COL3A1 COL4A3 COL5A1 COL6A3 COL8A1 COLEC11 COPS6 COQ8A COX7B2 CP CPA1 CPEB3 CPNE4 CPQ CPSF1 CPXM2 CR1L CRACD CRB2 CREB5 CRISP1 CRY1 CRYGC CRYGD CRYL1 CSMD2 CSRNP1 CSRP1 CSTF3 CTNNA2 CTNNA3 CTR9 CUX1 CYFIP2 CYP2C19 CYP7B1 CYRIA CYRIB CYS1 CYSLTR2 DAB1 DAPK1 DAW1 DAZL DBX2 DCBLD1 DCBLD2 DCDC1 DCDC2C DCHS2 DCN DCP1A DCP1B DDC DDR2 DDX4 DDX54 DEFB131A DENND1A DENND1B DENND2A DENND3 DENND4C DEPTOR DFFA DGKD DGKG DIRAS2 DISP3 DLC1 DLEU7 DLG2 DLG5 DLGAP2 DMRT1 DNAAF5 DNAH1 DNAH10 DNAH5 DNAH6 DNM3 DNMBP DNPEP DOCK2 DOCK3 DOCK4 DPP10 DPP6 DPYD DPYSL2 DPYSL3 DPYSL5 DRC11 DRD4 DTHD1 DTNB DTNBP1 EBF1 ECE1 ECRG4 EDAR EDIL3 EEFSEC EFNA5 EGFLAM EHBP1 EHBP1L1 EHD3 EIF2B5 EIF2S3B EIF3H EIF4G3 ELAVL4 EMC2 EML3 EN1 ENO1 ENSA EP400 EPHA4 EPHA6 EPHB1 EPHB2 EPM2A EPS8 ERBB4 ERC2 ERI3 ERICH6B ERRFI1 ESRRG ESYT3 ETS1 ETV1 ETV3L ETV6 EVA1A EVX1 EXOC4 EYA4 EYS F13A1 F2R FAIM2 FAM110B FAM114A1 FAM124A FAM135B FAM13B FAM163A FAM163B FAM171A1 FAM171B FAM184A FAM234B FAM53B FAM78B FAM81B FAM89A FARP1 FARSB FAXDC2 FBLN2 FBXL13 FBXL14 FBXL17 FBXL18 FBXL7 FBXO32 FCRL1 FGF17 FGF18 FGF5 FGFR2 FGFRL1 FGGY FHAD1 FHIP1A FHIT FIG4 FIGN FIGNL2 FIP1L1 FLG2 FLNB FLT1 FMN2 FNDC1 FOSL2 FOXJ3 FOXK1 FOXP1 FPGT-TNNI3K FRMD4A FRMD4B FRY FSCN1 FST FSTL4 FTCDNL1 FYB1 FYN FZD1 FZD5 GABBR2 GABRA1 GABRA6 GABRB1 GABRB2 GAD1 GALNT11 GALNT13 GALNT14 GALNT15 GALNT17 GALNT18 GALNT2 GALNT7 GALNT9 GALNTL5 GALNTL6 GATA2 GATA3 GATA4 GCM1 GDPD5 GFOD1 GFPT2 GHR GLB1 GLB1L2 GLI2 GLI3 GLIS3 GLRA1 GML GNA12 GNAQ GOT1 GPC5 GPC6 GPIHBP1 GPM6A GPR158 GPR20 GPR75-ASB3 GPSM1 GRB10 GRHL2 GRID1 GRIK2 GRIN2B GRIN3A GRK5 GRM1 GRM3 GRM5 GRM8 GULP1 GXYLT2 GYPC HAND2 HBG2 HCRTR2 HDAC2 HDAC4 HDAC9 HEATR1 HECA HECTD4 HECW1 HEPACAM HEY1 HHAT HIPK2 HIVEP3 HLA-A HMCN1 HMCN2 HMGA2 HMX1 HNRNPCL1 HOMER1 HOXC4 HPSE2 HPX HRH1 HSPB7 HSPB8 HSPG2 HTR5A HTRA1 HUS1 IARS2 ICA1 IGF2BP2 IGSF21 IGSF3 IKZF1 IL17B IL18RAP IL1R1 IL2RA IL6R IL7 ILDR2 IMMP2L IMPG1 INPP5F IQCJ-SCHIP1 IRS1 ITGA2 ITGB1 ITGB5 ITGB6 ITPKB ITPR2 ITPRID2 JAK1 JARID2 JAZF1 JPH1 JRK KANK1 KAT2B KCNAB1 KCNAB2 KCNC2 KCNG3 KCNH8 KCNIP1 KCNIP4 KCNK9 KCNMA1 KCNN2 KCNQ1 KCNQ3 KCNT2 KCTD7 KDM2B KHDRBS2 KIAA1217 KIF1A KIF21B KIF26B KIF6 KIRREL3 KLHL1 KLHL29 KLHL38 KLHL7 KRT8 KRTAP5-5 KSR2 KYAT3 LAD1 LAMA2 LAMA4 LAMB1 LAMC3 LAMP3 LAPTM4B LAPTM5 LARP1 LBH LCE1A LCE2A LCP1 LDAH LDLRAD3 LEMD1 LFNG LGI1 LGR5 LGR6 LHFPL2 LHFPL3 LHFPL6 LHPP LHX2 LHX5 LIMS3 LINGO2 LIPK LMCD1 LMNA LMX1A LOXL2 LPA LPL LRATD1 LRIG1 LRMDA LRP11 LRP1B LRRC2 LRRC27 LRRC4C LRRC7 LRRC8C LRRIQ1 LRRN1 LRRN2 LRRTM4 LSAMP LTBP3 LTBR LY6E LY6H LY96 LYNX1 LYPD6B MAB21L3 MACROH2A1 MAD2L1 MAGI1 MALRD1 MAML2 MAML3 MAP1B MAP2 MAP3K5 MAP4K4 MAPKAP1 MARCHF1 MARCHF11 MARCHF3 MARCO MAST4 MATN2 MCC MCMDC2 MCPH1 MCTP1 MCU MDN1 ME1 MED12L MEF2D MFHAS1 MGAT1 MGAT4C MGMT MICAL2 MLIP MLLT10 MLXIP MMP26 MOB3B MORN1 MOXD1 MPPED2 MPZL1 MRPL48 MRPS22 MRPS27 MRPS28 MSH6 MSRA MTAP MTHFD2L MTLN MTMR9 MTUS1 MTUS2 MUC13 MYEOV MYL2 MYO7B MYOF MYOM2 MYORG MYPN MYRF MYT1L NACC2 NAV1 NAV2 NAV3 NBAS NBEA NCALD NCAM1 NCEH1 NCMAP NCOR2 NDFIP2 NDUFA12 NDUFA8 NECTIN1 NEDD9 NEGR1 NEK10 NEK6 NELFA NELL1 NET1 NFASC NFIA NFIB NFXL1 NGLY1 NHSL1 NIBAN1 NKAIN1 NKAIN2 NKAIN3 NLGN1 NLRP14 NMNAT2 NODAL NOS1 NOS1AP NOS3 NOXA1 NPAS2 NPR3 NR2C2 NR3C2 NR5A1 NRCAM NRG1 NRP1 NRP2 NRXN1 NSG2 NSMCE2 NTRK2 NWD2 NXPE1 NXPH1 NYAP2 OLFM3 OLFML3 OPCML OR13D1 OR1L1 OR2L13 OR4D10 OR5AN1 OR5I1 OR5M11 OR5V1 OR9G1 OSBPL10 OSR1 OSTF1 OTOF OTOG P2RY6 P3H2 PACS1 PAH PAIP2B PALLD PALM2AKAP2 PAPPA PAPPA2 PAQR8 PARD3B PARP14 PARVA PAX3 PAX5 PAX6 PAX7 PCARE PCDH15 PCDH9 PCDHGA1 PCED1B PCLO PCNX2 PDCD4 PDE10A PDE1A PDE1C PDE4D PDE8B PDGFD PDP1 PDZRN3 PEBP4 PELI1 PEX5L PFKFB3 PGAP4 PGR PGRMC2 PHACTR1 PHLDB2 PHOX2B PID1 PIK3C2G PIK3CA PIP4K2A PIP5K1B PITPNM2 PITX1 PKHD1 PKHD1L1 PKNOX2 PKP2 PLA2G2E PLAGL1 PLB1 PLCH2 PLCL1 PLD5 PLEC PLEKHA2 PLEKHA6 PLEKHM3 PLG PLPP4 PLXNA2 PLXND1 PNKD PNLIP PNLIPRP3 PNMA2 POC1A POLN POLR3A PON2 PPARGC1A PPFIBP2 PPIL4 PPM1H PPP1R12B PPP1R21 PPP1R26 PPP1R9A PPP2R2A PPP2R2B PPP2R2C PPP3CC PPTC7 PRAMEF20 PRDM10 PRDM16 PRDM6 PRDM9 PRDX1 PRDX6 PRICKLE1 PRICKLE2 PRKAG2 PRKAR1B PRKCE PRKCQ PRKN PRMT8 PROM2 PRPF18 PRR15 PRR5L PRRT1 PRSS23 PRUNE2 PSD3 PSMA5 PSMB7 PTAFR PTDSS1 PTER PTGFR PTK7 PTPN13 PTPRD PTPRF PTPRG PTPRJ PTPRN2 PWWP2A PXDNL PXK PXN PXT1 PYGM PYROXD2 QSER1 R3HDM2 RAB11FIP1 RABGAP1L RAD50 RAI14 RALB RALGPS1 RALYL RAMP1 RARB RASGRP2 RASSF3 RBBP4 RBM20 RBM33 RBM46 RBPMS RCAN2 RCC1 RCC2 RCN1 RCOR2 RELN RERG RERGL RESF1 RETREG1 RFX6 RFX8 RGL1 RGPD2 RGS10 RGS3 RGS5 RGS7 RNASEL RNF144A RNF150 RNF180 RNF216 RNF4 ROBO2 ROPN1B ROR1 ROR2 RORB RP1L1 RPH3A RPS6KA2 RTN4 RUNX2 RUVBL1 RXFP1 RYR2 S100A11 S100A8 SAMD12 SANBR SAXO1 SAXO6 SCEL SCFD2 SCN11A SCN3A SCN8A SCN9A SDCCAG8 SELENOP SENP5 SENP7 SERINC2 SERINC5 SERPINH1 SFSWAP SFT2D3 SFTPA2 SFXN5 SGCD SGCZ SGIP1 SGMS1 SH2D4A SH3BP4 SH3PXD2A SH3RF2 SH3RF3 SHROOM3 SHTN1 SI SIM1 SIPA1 SIPA1L2 SKI SKIL SKP2 SLC1A7 SLC22A2 SLC22A23 SLC22A3 SLC22A5 SLC24A2 SLC25A28 SLC25A44 SLC25A45 SLC26A8 SLC35F2 SLC38A11 SLC44A5 SLC46A3 SLC4A10 SLC6A1 SLC6A11 SLC6A6 SLC8A1 SLC9A9 SLC9B1 SLCO1A2 SLCO1B1 SLCO1C1 SLIT1 SLIT2 SLIT3 SLURP1 SMCO2 SMIM12 SMIM14 SMYD3 SNAI2 SNAP91 SNTG1 SNTG2 SNX18 SNX24 SNX25 SNX27 SORBS1 SORBS2 SORBS3 SORCS1 SOX13 SP1 SP100 SPAG16 SPATA1 SPATA21 SPATA9 SPATS2L SPDEF SPEG SPOCK1 SPOCK3 SPON2 SPOPL SPSB1 SPTBN1 SRD5A2 SRGAP2 SRGAP3 SRRM4 SRSF4 SSBP3 ST18 ST3GAL1 ST6GALNAC5 ST6GALNAC6 STAB1 STAB2 STAC STAT4 STAU2 STIM1 STK3 STK32B STK39 STOX2 STPG2 STPG4 STX18 STXBP5L SUB1 SULT1C3 SUMF1 SUN1 SUSD4 SYNE1 SYNJ2 SYNPO SYT1 SYT14 SYT15 SYTL3 TAAR2 TAB2 TAC3 TACC1 TACC2 TACR1 TAF3 TAFA2 TAFA4 TANC1 TBC1D1 TBC1D5 TBCA TBX20 TBX3 TBX5 TCEA3 TCERG1L TCF7L2 TCOF1 TECPR1 TEDDM1 TEK TENM2 TENM3 TENM4 TESC TEX35 TFAP2E TFDP2 TG TGFA TGFBI TGFBR1 TGFBR3 TH THADA THBS3 THEM6 THRB TIMMDC1 TJP2 TLE4 TLL2 TMBIM4 TMC1 TMEM108 TMEM117 TMEM119 TMEM120B TMEM132B TMEM132D TMEM170B TMEM176B TMEM178B TMEM181 TMEM212 TMEM232 TMEM40 TMEM45A TMEM65 TMPRSS11A TMPRSS13 TMTC1 TMTC2 TNC TNN TNS1 TNS3 TNXB TOGARAM2 TP53I11 TP63 TRABD2A TRABD2B TRAF1 TRAK1 TRAM2 TRANK1 TRAPPC9 TRAT1 TRIB1 TRIL TRIM40 TRIM5 TRIM63 TRPM3 TSNARE1 TSPAN14 TSPAN9 TTC29 TTYH3 TYRP1 UBASH3B UBE3B UBL4B UCK2 ULK4 UMAD1 UNC5B UNC5D UNC80 UPK2 UPP1 URM1 USH2A USP17L15 USP2 USP44 UST VAMP8 VEGFC VGLL4 VPS13B VTI1A VWA2 VWA8 VWC2 WDR17 WDR33 WDR41 WDR43 WDR64 WLS WNT5B WNT7A WT1 WWC1 WWTR1 XPO4 XXYLT1 XYLB ZBED11 ZBTB16 ZBTB20 ZBTB44 ZC3HAV1 ZCCHC24 ZCCHC7 ZEB2 ZFAT ZFP41 ZFPM2 ZFYVE9 ZMAT4 ZMIZ1 ZNF117 ZNF282 ZNF3 ZNF385D ZNF438 ZNF445 ZNF462 ZNF618 ZNF696 ZNF703 ZNF717 ZNF775 ZNF782 ZPLD1 ZRANB3 ZSCAN20
Column: 13148_2019_701_MOESM3_ESM.xlsx-Unique_PD-Unnamed_14
Caption: DMCpGs across all samples identified between PD (L2PD and sPD) and controls (Additional file **3**)  Table S3. List of the top 5000 DMCs in L2PD, sPD, and uniquePD. (XLSX 2247 kb)

Paper: PMC6651999
